Paper: PMC10015890 (part 1 of 2)
Gene lists read by software from the paper's tables and supplementary files (Rummagene). Names were converted to human gene symbols, whatever the organism studied; row order is not kept.

Column: ADVS-10-2204177-s001.xlsx-stress_related_gene_sets-HALLMARK_MYC_TARGETS_V1
Caption: Supplemental Table 6  Click here for additional data file
Genes (199): MRPL23, TOMM70, RANBP1, TCP1, STARD7, PSMC4, HNRNPR, HNRNPC, PSMD8, SSB, HSPD1, TYMS, PSMA6, SNRPA, NCBP1, NOLC1, EIF4H, HPRT1, KPNA2, SYNCRIP, CDC45, EPRS1, ACP1, SRPK1, NME1, PSMD14, MCM7, PSMB3, SRM, SNRPB2, TFDP1, NCBP2, EIF2S2, CLNS1A, EIF4A1, PRPS2, USP1, COX5A, CNBP, PWP1, HNRNPD, HNRNPA3, KARS1, U2AF1, PHB2, LSM7, SNRPD3, EIF3B, GLO1, NAP1L1, SNRPD1, RAD23B, UBA2, RFC4, EIF3J, SF3A1, CDK4, FBL, ILF2, EIF4G2, EIF2S1, PSMD7, HNRNPA2B1, TARDBP, EXOSC7, COPS5, PSMA7, CCT4, CCT2, CYC1, HDGF, PRDX4, DUT, XRCC6, PPM1G, IMPDH2, RPS6, VDAC3, PSMA2, PCBP1, RPLP0, EIF3D, MAD2L1, PRDX3, AP3S1, IARS1, RPS3, SF3B3, SRSF2, MCM2, PSMA1, CBX3, SNRPA1, RNPS1, NHP2, SMARCC1, RRP9, GNL3, LSM2, HSPE1, YWHAQ, ODC1, SNRPD2, PGK1, PPIA, PSMD3, DDX18, H2AZ1, PCNA, MRPL9, XPO1, CCT5, RSL1D1, RACK1, NDUFAB1, FAM120A, ABCE1, PHB1, KPNB1, SRSF1, EEF1B2, PABPC1, PSMA4, CANX, GSPT1, SNRPG, IFRD1, RPL18, PSMB2, VBP1, NPM1, CSTF2, RRM1, RPS5, POLE3, CUL1, SSBP1, TUFM, CDK2, RUVBL2, NOP56, UBE2E1, ETF1, BUB3, LDHA, PRPF31, RPL14, HSP90AB1, NOP16, MCM4, MCM5, HDAC2, DHX15, RAN, MCM6, CCT7, VDAC1, SET, ORC2, G3BP1, TRIM28, SERBP1, HNRNPU, SLC25A3, YWHAE, C1QBP, MYC, CDC20, ERH, RPS10, RPL22, HDDC2, RPS2, PSMC6, PABPC4, XPOT, CCNA2, SRSF3, GOT2, MRPS18B, CTPS1, UBE2L3, PSMD1, PTGES3, DDX21, APEX1, RPL34, TXNL4A, PA2G4, SRSF7, TRA2B, CCT3, DEK, EIF1AX, HNRNPA1, EIF4E, CAD, AIMP2, POLD2

Column: ADVS-10-2204177-s001.xlsx-stress_related_gene_sets-DUY_CISG_UP
Caption: Supplemental Table 6  Click here for additional data file
Genes (232): DUSP10, CYP11A1, FILIP1L, SLC26A11, CMPK2, DHRS3, EPS8L2, CXCR5, VNN2, CD82, SERPINE1, VEPH1, AQP1, ITGA2B, HLA-DRA, CCL23, CIMAP1C, RASGRP3, KRT80, ZNF683, OPTN, COCH, ICAM1, ABCA6, PIK3IP1, CYTIP, CCR7, CTSF, HLA-DRB5, ZNF843, CNR2, S100A2, CLEC4M, CCDC63, APOD, DDO, MGAT3, PKDREJ, TMEM198, FYB1, ACSM1, MAP3K8, C3, GP6, TP63, PEX11G, LRRC8E, SAT1, TYROBP, COL6A1, CXCR3, SLC2A14, IRAK2, ATP2B2, SYTL2, EPAS1, TSPAN10, CSF1R, EVPL, HLA-DPB1, OLAH, PNCK, MAP3K7CL, CXCL11, PTPRH, IL4I1, PIPOX, NEU4, IFI44L, KLF2, ITGAM, PCED1B, SUCNR1, TLR7, PMEL, CREB3L3, HLA-DOA, SDS, ADCY4, BEST1, LIF, LGALS3BP, CD84, ALOX5, CYP1A1, TMPRSS13, MYLK3, CSGALNACT1, TNFSF10, CASS4, CYP2A6, HECW2, CDCP1, COL9A2, S100B, LDHD, FGR, IPCEF1, CCL3, FCER1A, SLAMF7, MLPH, S100A3, NR5A1, RAP1GAP, SPP1, DNAH8, CYTH4, RTP4, PLIN4, A2M, LMNTD2, ENPP2, VWF, SSC5D, EGF, SIGLEC9, ITLN1, SLC25A18, AIM2, ABCA12, NECTIN4, HDC, PLIN5, AXL, GZMM, LTBP1, STX11, IFIT3, EGR2, TCN2, ENPP3, IL7R, IP6K3, CHN2, CXCR2, LPAR5, ZG16B, HMOX1, EBI3, PAPSS2, TPSB2, IER3, GRID2IP, APOC1, F5, AMPD3, BAIAP3, SLC15A3, ZNF469, GZMA, IL1R1, CALCRL, CCDC24, CDC42BPG, HLA-DPA1, PLEKHA7, F2RL3, ABCA10, CXCL10, MMP19, GHRL, PRCD, KRT79, CCDC141, SELENBP1, TMEM266, SLC23A1, ERICH4, TP53INP1, APOBEC3H, CXCL8, YPEL5, ARHGAP6, CCR8, GPRC5C, TENT5C, DDR1, ABCC6, KIR2DL4, KRT7, OASL, UBXN10, FCRLA, LAX1, MPZL2, IRF6, RGS13, PTPRO, CLEC12A, PRSS8, DENND2B, GPRC5B, RGS1, HLA-DQB1, FGFR3, SRC, ADAMTS7, PGF, FCAMR, GPR68, HYDIN, CEL, DPP4, DRC10, PIEZO2, THBS1, CD300C, SLC6A13, NCF1, CRISPLD2, PLEKHB1, PLXNB3, PLIN2, RAB27B, GBP1, IQCN, ID2, CYGB, EFEMP2, BTG2, MMP1, TUB, NTRK1, NHLRC4, MICALL2, GPR183, KCNMB1, ADGRE1, SMARCA1, HTRA3, PRSS36

Column: ADVS-10-2204177-s001.xlsx-stress_related_gene_sets-DUY_CISG_DN
Caption: Supplemental Table 6  Click here for additional data file
Genes (16): SAPCD2, PRDM12, APLN, STEAP1, B4GALNT1, CNKSR1, ASNS, MYC, RGMB, FAM81A, CDC20, E2F5, FAM78B, GALNT18, RBM44, TUBE1

Column: ADVS-10-2204177-s001.xlsx-stress_related_gene_sets-BOROVIAK_DIAPAUSE_UP
Caption: Supplemental Table 6  Click here for additional data file
Genes (112): IFI35, ZBTB44, RAB26, KDM3A, SLC30A9, IDO2, PRRX1, HLX, SOCS3, THG1L, FEZ1, POFUT4, FGF4, GIGYF1, IFI27L1, CSGALNACT1, TRO, XKR9, PDGFC, CHD9, DNAJC5G, COX6B2, PDGFB, SDC2, SPIC, RRAGD, UBD, GRIK4, TRPM1, CPSF4L, ARC, MYOF, SOX2, ADH1A, GATA1, PRPS1, SLC28A1, SAT1, ACCSL, NFIA, YPEL2, SOD3, MAL, PLAGL1, FN1, MMP2, BTG1, SRCAP, AHNAK2, TFCP2L1, PMEL, IFITM1, ENOX1, GPR143, GSTM1, ZNF423, S100A1, CTNNA3, CRYM, TCF4, TFAP2C, NAV2, PITPNC1, LMO3, KLF2, EBF1, CRIPTO, FHIT, GRXCR1, SLC25A19, GPNMB, PATL2, S100A13, GCH1, NPY, PIWIL4, PTPRD, AQP9, FOS, MAP3K1, NTN1, NMRK1, AQP3, KBTBD2, JPH3, CDX1, LRRC34, GJC1, IGFBP2, FXYD6, CTH, CLDN4, PSD, ADSS2, IGDCC3, GSTA3, NANOG, MORC1, SLC52A3, ASPG, LRRC31, CUEDC1, LTB, MTSS1, ADHFE1, PRICKLE2, MBNL1, MCAM, EMP1, MIB1, TEF, MYL11

Column: ADVS-10-2204177-s001.xlsx-stress_related_gene_sets-BOROVIAK_DIAPAUSE_DN
Caption: Supplemental Table 6  Click here for additional data file
Genes (646): NXT1, GPX3, SNRPB, HDLBP, CCDC124, GMPPB, PYGO2, TUBB, AKT1S1, NANS, AMPD2, THOC3, TOE1, SPNS1, SLC25A22, ABCF2, SIDT2, STK40, SHMT2, PSMC3, DOK2, ABCF1, DAB2, ENGASE, CASTOR1, ALPG, AAMP, MRPL34, HM13, EGFL7, PYCR1, PRELID2, TMED1, LMAN2, DNPEP, CKAP4, GPN2, SH3BGRL3, RPUSD1, THOP1, PFKL, PLAC8, COX16, NAA38, CDC34, P3H4, CCM2, POLR2H, IMPDH1, NR1I4, TRAP1, CYP2S1, NABP2, SLC66A1, ABCC1, PTPA, CDC42EP1, SLC7A6, PLAC1, TWF2, PHC2, RPLP1, PRKCSH, SPART, AACS, ZYX, MMP15, PPP1R21, CRIP2, APOC2, TMEM219, SOD1, PDXK, GPX2, TNFRSF12A, DUSP9, PHF5A, SGSM1, SRPRB, DNMT3B, FAHD2A, NTMT1, ARVCF, UBE2A, PDGFRA, RBM33, PLA2G6, NUCB2, ABCB10, EXOSC2, PARP8, MRPS25, CFL1, PSAT1, MYL6, CYC1, RPS9, HMBS, SLC16A3, TRIM44, SEC13, TTLL1, SEC11C, ITM2C, OVOL2, SLC19A1, ABHD12, FKBP11, PCBP4, APBA3, CDCA3, AKT1, SMYD5, AS3MT, BCKDK, POLR2I, BYSL, UBOX5, ACO2, TBCB, MON1A, CGNL1, RAB35, TSLIG3A, ERP29, NSMCE1, ENO1, YDJC, OAT, GNB2, KLRG2, EIF6, MDH2, CASP6, DPP9, GUSB, TXNDC5, IPO7, NCKIPSD, RPL39L, VPS37C, MBD3, STAG3, ARPC1B, EME1, CSRP1, PRKAR2A, PLEKHO1, CITED2, ARMC6, CD320, AUP1, MRPL17, BSPRY, LRPAP1, BCAR1, AARS1, CPT2, AMOT, PYCR2, DDX49, RAB11FIP4, MAP1LC3A, GFER, RNPEP, FXN, ATOX1, SORD, TOMM40, ESRRA, FTH1, SCYL2, VAMP3, PANX1, LGALS4, TUBB6, RXRB, GUK1, VARS1, SLC35B2, ANKRD39, MRPL52, GNA12, CDIPT, APOM, PSMG3, YIPF3, SLC61A1, METTL21A, RRP12, HSP90AB1, XPNPEP1, SLC5A11, FAM234A, CYB5B, DOLPP1, ARPC5, RBFA, CPN1, MTHFSD, EIF3B, GADD45GIP1, OLA1, PRDX6, TUBA1B, SAC3D1, EEF1D, NPL, HSPG2, CHAF1A, NSUN5, TUBB4B, RAB3IL1, RAB1B, TMEM97, PPM1G, PRDX5, GEMIN7, ETHE1, SUSD3, SEC61B, SNF8, MRPL10, MARCKSL1, COX5B, SLC44A3, RPS6KC1, EVA1A, URGCP, MRPL2, PLOD2, LAMA1, CTSZ, LY6E, NT5DC2, ITGA3, TRIB3, PALM3, APTX, DAZAP1, PPP1CA, PSMD8, RPN1, FASN, TMBIM6, SYS1, ITFG2, MRPS18A, SLC44A2, SMPD1, POFUT2, PRELID1, UTP25, TXN2, CLDN6, SHROOM3, ARHGDIA, MECR, SLC29A1, SLC43A3, FLVCR2, SAYSD1, DRG2, ELF3, FASTK, PSMB10, TMEM9, PMF1, ITGA5, PGAM1, NMRAL1, ARPC4, KRTCAP2, SHKBP1, YKT6, GPATCH11, EIF1AD, TRIM28, PA2G4, EVA1B, SPR, SERPINH1, CAD, SDF4, MRPS11, TAF1C, TMEM120B, TXNL4A, ARHGEF16, ACTR1A, MGST3, JAM3, STX17, BRMS1, GATA6, PKM, ARFIP2, PXK, BOP1, LGMN, NT5C, SCARB2, RCC1L, SGTA, SLC16A13, SEMA4G, ACACB, GGT1, PPA1, POLR2C, PHETA1, SIGMAR1, TRAPPC5, PFN1, UQCRQ, HNF4A, NLE1, SLC7A7, CLPTM1, AAR2, PGD, MRPL20, RCC1, DEDD2, HGS, CALM1, HMG20B, DPP4, CLPP, PSMB3, TMEM248, DTX2, MRRF, PLAAT3, MVD, SNRPN, ANP32B, COPE, SLC39A3, MRPS12, SOAT2, SELENOW, RCE1, CHCHD3, CTU1, OSTC, MRPL28, CIB1, PGLS, RRP7A, ATF6, SMARCD1, GMPPA, GTF2F1, TBL3, EMC8, MGAT1, CDT1, PSMB6, SYVN1, STARD10, MFGE8, YIF1A, DHX34, IPO4, TRMT61A, DOHH, DPPA3, NME1, INTS1, EIF2B2, TEN1, RPL21, KDELR2, PSMD3, TMEM150A, MAP2K2, DUS2, FRMPD1, GSTP1, DARS2, EXOSC4, DUSP4, AMN, EPHA2, DRAM1, VCP, PSMB4, KLHDC3, SLC25A10, REXO4, FYRD1, GPR137B, TFPT, EFTUD2, SAMM50, LMF2, DAD1, ETF1, MAP2K7, SLC25A11, CCNE1, LAMB1, DKK1, LAMC1, PMM2, RCN3, REEP1, KRT8, AP2A1, NHERF1, CST3, MRTO4, CAPN1, PMVK, GET4, ETFB, EIF5A, GOT2, PRKAG1, RPLP0, ARMC5, TOR2A, SLC25A5, HEATR1, RPSA, SURF4, COMMD5, PIDD1, AP2S1, MYG1, LYPLA2, PLOD3, RRBP1, FOLR1, MIF, JOSD2, ATP1A1, PSMD6, TPM1, SSNA1, CBR1, DERL3, INO80E, MRI1, ELOF1, ZDHHC12, DNMT3A, TMEM109, TCF25, PIK3R2, PGP, B4GALNT1, PTPN13, SF3A2, MOGAT2, DDX39B, TALDO1, TBC1D7, CCND3, XPO4, PRMT9, PIN1, ADRM1, NDUFS8, TELO2, PSMC5, SCYL1, ISYNA1, ABCB8, SMARCA4, TBL2, DDX56, MVK, GLIPR2, RPL36, ARFIP1, PSPH, DUS1L, DBNL, JPT1, ZNRD2, ZCCHC17, KCNK6, TMEM214, ESRP2, POMP, CLTA, BTBD6, GDAP2, GPS1, PGA5, GPD1L, STXBP2, CLIC3, SRM, ALAD, MPP1, SGK3, ACACA, DPH3, MYO1C, APRT, MYC, PHGDH, FHIP2B, SLC37A4, NOL9, UTF1, P4HA2, NOP53, DNAAF10, TEAD4, LSR, ALDH18A1, EIF3I, ATP5MC1, JMJD8, EHD1, PSME3, CD164L2, PRDX2, PODXL, GSTO1, ANGPTL4, PPP2R5D, PPP2R1A, SUPT5H, PEBP1, VIM, CSK, ELP5, PTGR1, GDPD5, TPI1, DDR2, PREB, PITHD1, COL4A2, EMB, GALK1, POLR2L, DGKZ, FECH, EMC10, FDPS, MEF2D, VAMP8, TEPSIN, PLBD2, TFE3, HPDL, PIGO, NACC1, MXD3, CDC37, MRPL58, LRP2, ATP5F1D, SSR4, MAPKAPK3, GRB7, HNF1B, LRP10, CRELD2, ALDOA, AGPAT4, FKBP9, POLE3, MRPL12, CLDN7, GATA4, GPANK1, AXIN1, GNE, COL4A1, P4HB, SLC46A1, KDELR1, TTLL4, POLDIP3, LDHA, ARF1, OGDH, DDOST, PPP5C, PTPN18, PLPP2, CNDP2, RPL7A, B3GNT7, FABP5, GPAT2, PSMD13, NDUFA11, SPARC, HPN, TXNDC12, VPS51, CHGA, CITED1, KIF18B, SH3PXD2B, HILPDA, BEND5, ANAPC10, ALG8, TIMM50, BAD, WDR18, ZFPL1, VPS52, SEC61A1, RRM2, LRRC59, PELO, YIPF2, NAA10, AP2A2, NCAPH2, EFNB2, FKBP2, LRRN4, MANF, PUF60, NME2, ANTKMT, TRIP6, ATP5PO, TK1, TUBA1C, PDIA6, GRWD1, USP5, WARS1, ELOVL1, RPL41, TIMM13, DERA, TMEM191C, SMTN, CUBN, PTH1R, ARHGEF19, SLC25A4, EIF3G

Column: ADVS-10-2204177-s001.xlsx-senescence_related_gene_sets-REACTOME_REGULATION_OF_MITOTIC_CELL_CYCLE
Caption: Supplemental Table 6  Click here for additional data file
Genes (86): PSMD10, PSMD7, PSMC4, PSMB3, UBA52, UBC, PSMF1, PSME1, PSMD11, PSMA8, PSMD14, NEK2, PSMA3, PSMB6, ANAPC11, AURKA, AURKB, PSMB9, CDC16, CDC27, FZR1, MAD2L1, UBE2D1, CDC14A, PSMA5, PSMD3, FBXO5, BUB3, ANAPC15, PSMD5, PSMC1, PSMC6, PSME2, PSMB1, PSMC2, PSMC3, PSMD6, PSMA7, PSMD12, PSMD9, PSMA4, PSME3, PSMB2, PSME4, PTTG1, SKP2, ANAPC4, ANAPC10, ANAPC2, RPS27A, CDC20, PSMA2, PSMD4, PSMB8, CDK2, CCNA2, SKP1, SEM1, CDC23, PSMB10, PSMB11, PSMD13, PSMB5, CDK1, BUB1B, ANAPC5, ANAPC16, UBE2C, UBB, PSMC5, PSMD2, UBE2E1, BTRC, CCNA1, PSMB7, PSMB4, PLK1, CUL1, PSMD1, CDC26, PSMA1, CCNB1, ANAPC7, PSMA6, ANAPC1, PSMD8

Column: ADVS-10-2204177-s001.xlsx-senescence_related_gene_sets-Proliferative_genes_Ben-Porath_et_al_2008
Caption: Supplemental Table 6  Click here for additional data file
Genes (892): FOXM1, TREX1, DNM2, CBX3, POLRMT, NCOA5, CSH2, RHEB, CNOT10, KCTD2, KCTD13, POLM, MRPS2, ORC5, PRR16, UBE2T, SLC22A3, DNAJC3, TAF1, SSR3, CENPF, TNPO2, HELLS, NEK3, GOT1, PATJ, H4C8, RAN, CDCA5, THRAP3, CDC16, RAD21, H4C2, CETN2, HECTD3, PLIN3, INHBA, NCS1, ASPM, MAN1A2, ADAMTS1, CDH24, CDC27, STAG2, PPP5C, CCP110, TSG101, USP1, SYCP3, ZBTB7A, CKAP5, DNAJB1, LIN9, POLA2, AOC3, CCDC14, POLD3, TPX2, PKNOX1, DUSP4, LMO4, PPP1R10, AKIRIN2, RAD51, RPL27A, FLAD1, BUD23, A1BG, SPDL1, CADM1, WSB1, STAG3, FYN, RBM8A, PPP2CA, KPNA2, LATS2, UPF1, SAXO6, CASP8AP2, TSN, HMMR, NEK4, DUT, SET, CCNA2, RAD9A, MUC1, PRR11, C6, DET1, GTSE1, DNA2, AURKA, ZNF521, RANGAP1, SLC17A2, NEDD9, MTCL1, CDT1, HSD17B11, BIRC2, NCAPD2, CUL4A, ZCCHC10, TRMT2A, ZNF830, BUB1B, PTP4A1, TOB2, C4B, TMPO, CREBZF, CHML, DSP, NFIB, CYTH3, NDC80, TOMM34, PHB1, NUF2, HAUS8, ZNF414, CDK2, AGPAT3, CENPU, CYTH2, TTC31, SRF, RNPS1, BAG3, SYNCRIP, DMTF1, ATOSA, PSMG3, UNG, RCC1, ANAPC10, CCNK, LARP1, CCNA1, NUP37, CENPM, PTPN9, SASS6, DNTT, HDAC3, CDKN2C, LATS1, ERN2, BLM, GRK6, LRRC17, LARP7, ADGRG6, ORC6, ABCC2, CCNG1, DBF4, RFC2, CAPN7, AFAP1, MCM2, RAD17, KLF9, PAFAH1B1, CCNE1, CCND1, NFIX, NOLC1, CCNF, SPO11, DNAJC6, NEK2, ZRANB2, SAP30BP, DCAF1, AMD1, ZW10, BIRC5, SGO1, SHTN1, INTS7, TSKU, KCTD9, SUGT1, KAT2B, NSL1, GINS1, SGK1, ADH4, BRCA1, KMO, DYNC1H1, TRIM45, RUNX1, H2AC6, SEPHS1, CETN1, STIL, ROCK1, PRM2, UBE2C, ATAD2, NCOA3, IVNS1ABP, PRC1, CRK, MBD4, NFE2L2, GRPEL1, EBI3, ZNFX1, HLA-DOA, CCDC90B, EIF4E, CWC15, CDCA7, ACAP3, ARHGAP11A, TPD52L1, MCM9, ABCA7, KIF25, ATM, CHMP1A, ZNF587, POLN, CKAP2, USB1, PPM1D, FRZB, POLD4, OSGIN2, RUVBL1, RGS14, CEP44, PURA, UBE2I, QRICH1, PTTG1, GON7, G3BP1, CDK4, RAB3A, CENPQ, GOLGA8A, ARHGEF39, SRSF7, TOMM70, DR1, SS18, NAE1, SPDYA, CDC6, ESPL1, ECT2, CDK2AP1, CDKN1B, PYM1, NT5DC1, MDM2, BCAT1, SELENON, IDO1, GINS2, FEM1B, WDR62, ZNF281, GNB1, NFATC1, SAC3D1, ACHE, NBN, NFIA, TGIF1, MNT, GINS3, HJURP, CCNB1, ITPR3, POLD1, KATNB1, CDC42EP4, TUBB2A, RECQL4, SPC24, NEK6, TENT4B, CNTROB, VPS37C, ARMC1, KATNBL1, DZIP3, PRPSAP1, CRYAA, VCAM1, SV2B, EML4, SUCLG2, INSR, NEK1, POLE3, RBBP8, PCNA, CDR2, FAM110A, POLQ, ENTREP3, CDK11B, KIF23, CHEK2, HMGB1, MCM5, ZPBP, CRYBA1, NUMA1, PRIM1, TK1, RPA2, RERE, VEGFC, NUP43, KATNA1, MTBP, E2F4, LIG4, CASP3, PCED1A, CIP2A, MAPRE2, CDK10, ATF7IP, POLI, G2E3, ZBED5, TOPBP1, AKAP8, TOP2B, LYAR, CXCL14, POGLUT2, H4C5, SH3GL2, POC1A, VPS72, SLC4A1AP, GDF15, COL7A1, RNPC3, H2AC17, ARHGDIB, PAM, DEXI, MIS18BP1, TROAP, USP6NL, KBTBD2, BIVM, KIAA1586, JMJD1C, BBS2, IFIT1, UBE2S, ORMDL1, UBL3, SFPQ, TUBA1A, H1-0, UBE2D3, LENG8, MAPRE1, CORO1A, RPL13A, TMEM132A, MCM4, TXNL4A, CDC25C, NDE1, RRM1, ELP3, KDM4A, PWP1, UBQLN2, ZSCAN5A, POLE, PPP3CA, PDS5B, CDKN3, CTNND1, CDC20B, DLGAP5, TUBA3C, USP13, DNAJB6, ARL4A, NR3C1, SPAG5, CDC20, DNAJA2, HMGCR, PBRM1, DONSON, KIF2C, TRAIP, CCNG2, CCNB2, CDC26, MKI67, FOXO4, CAMK2G, PRIMPOL, FANCA, INSIG2, MNX1, ITGB1, MYH10, NBPF14, AHI1, UBA1, GAS6, IDI2, GSPT1, RFC4, SMC4, MYB, MSH2, MID1, CIC, RAB23, SDC1, PRM1, CSGALNACT1, APP, LPP, ERCC3, DDX11, HP1BP3, CDCA3, NNMT, RPA3, LIG1, AGFG1, CCNE2, STAT5B, TAF1L, PIK3CD, SMC3, SLC25A27, TUBD1, AOC2, EXO1, TIPIN, CDKN1C, RAD18, SMARCD1, CDKN2AIP, PASK, UACA, TOP3B, DCLRE1A, NKTR, NUSAP1, ADCY6, MORF4L2, PIF1, CD24, NCAPH, TOP2A, RNF113A, PAK1IP1, NIPBL, TSC22D1, SSBP1, CUL1, E2F1, RB1, H2BC21, FANCI, CLIP1, RSRC2, TTK, RRM2, KANK2, ACVR1, TLE3, CDC45, ITPR1, RHNO1, SEC62, KHDRBS1, ZNF217, HAUS5, TRIP13, SKA2, MAP3K11, REV1, TMX1, BTBD3, POLH, DCTN2, KIF15, ITGB3, RPS25, DMXL2, TWNK, CAPS, GADD45A, ORC1, RNF126, ZNHIT2, UBR7, NPAT, SERPINB3, SIRT2, TARDBP, MATN2, ME3, APEX2, GSE1, BUB1, BCLAF1, TTN, VRK3, CETN3, PPP1R2, PTMS, E2F8, ANKRD10, MAP3K2, GPR132, ASIP, FANCG, AURKB, NAP1L1, HSPB8, ATL2, SSRP1, AP3D1, RPA4, DIS3, GFI1, CEP70, TENT4A, DCAF16, DCTN1, PSMG2, RHOBTB3, MAP9, HOXB4, RRM2B, TOP1MT, PSMD11, RAD51AP1, CLSPN, TAB2, PRKAR1A, ODF2, AFDN, DNAJB4, CDC25B, GCSH, OLR1, MED1, SPC25, PCLAF, DSN1, ANAPC5, YWHAH, TUBG1, PPP2R3B, ANLN, ILF2, KIAA0586, PSEN1, FBXL20, CDC34, BARD1, NUDC, MASTL, REPIN1, KIF14, BORA, SLC38A2, CKS2, GCLM, GFI1B, ARHGAP8, IL18BP, A2M, NFIC, H2AC25, FEN1, TERF1, TTF2, DTL, COQ6, SINHCAF, DKC1, CDK6, RHOU, TOP3A, ZWINT, STMN1, HIF1A, GPSM2, POLA1, MAPK13, AP3M2, SRSF5, GMNN, CNIH4, DHX8, TRRAP, HPS4, ZNRD2, SRSF10, FOXN3, PPP6R3, ANP32E, CDC42EP1, DCTN6, CLASP2, GATA2, RCAN1, KMT5B, MAD1L1, DYNLL1, SLF2, RBBP7, FOXK2, CUL5, KPNB1, HMGB2, TFF3, KIF11, CAMK2D, JADE2, KRAS, NCAPG, RBM14, ASF1B, NEIL3, CENPE, CTSD, HAUS1, KIFC1, OTULINL, ARL6IP1, BAIAP2, ASXL1, OGT, CEP55, E2F5, DNAJB9, NUDT13, DEPDC1B, RIDA, HMGB3, MCM8, MGAT2, KNTC1, CNN2, CLASP1, MDC1, FKBP1A, RMI1, H4C14, NT5M, ACVR1B, REEP1, MPHOSPH9, MAD2L1, KIF22, FBXO5, RGS3, NCAPD3, INSM1, RNASEH2A, PNN, LBR, ANP32B, NCAPG2, ARAP1, OSER1, ANAPC7, RAD54L, CHAF1B, MPHOSPH6, CENPL, NOL8, CDK20, TULP4, RCCD1, SUPT16H, YEATS4, ANAPC13, NLRP2, MEGF9, MAP2K6, MYCBP2, NUP160, ACYP1, NCOA6, GSPT2, CHAF1A, NEK9, MELK, CDK7, CUL3, POLK, RAD51C, CIT, MCM3, MAPRE3, MCM6, TIMP1, ANAPC11, WEE1, MND1, SLC44A2, USP16, ARHGAP19, ABHD10, HSPA1L, HSPA13, MEPCE, RFC5, H2AX, TXNRD1, CDCA8, HMG20B, PLK2, MAD2L2, SRSF3, HMGA1, ASPHD2, SLBP, ZZEF1, AKAP13, HSPA8, CDC42, NUDT4, MCM7, CYB5R2, TYMS, CUL7, BUB3, NASP, TXNDC9, STAT1, USP53, ORC2, PDGFA, CDCA7L, MED31, CTR9, ZMYM1, FANCD2, SKP2, POM121, SRD5A1, ORC3, PBK, MRPS18B, CTCF, SMARCB1, DSCC1, SUN2, ENOSF1, SAP30, BRCA2, PLK1, BRD8, NMB, TOP1, CDKL5, POLL, SMC1A, HORMAD1, PIMREG, SKA1, DHFR, POLD2, KNSTRN, STAG1, ANTXR1, TXNL4B, NUP98, NUCKS1, JPT1, GAS1, HGF, ZC3HC1, VANGL1, FZR1, LIG3, MRPL19, FADD, HLA-DRA, CDC25A, RRP1, VPS25, HERPUD2, KIF5B, FXR1, TACC3, ACD, RFC3, PRIM2, NAB1, UHRF1, TK2, PCF11, KIF20B, SLC39A10, PLCXD1, FGF4, EFHC1, MZF1, NSUN3, H4C3, CDK11A, HSF2, IGHMBP2, LMNA, CDC23, KLF6, TUBB4B, CENPA, KDM5B, BCL6, PKMYT1, FAN1, ZNF593, RBMS1, KAT7, ORC4, SMTN, INCENP, TMEM138, SHC1, PDXP, PRM3, HRAS, CFLAR, CHEK1, MIS12, RBBP4, MITF, FABP1, MET, ANAPC1, SLC25A36, OSBPL6, CUL2, MAGT1, SACK1D, SHCBP1, CHFR, TRA2A, CDK3, DCAF7, PPP6C, CDKN2D, RCC2, LRIF1, VTA1, BMP2, MCM10, BRD7, DENND11, MCM3AP, ANAPC4, SMC2, ABL1, CKS1B, MCAM, ANAPC2, TFAP2A, AP4B1, ZNF207, CDC7, SNUPN, PMF1, DCTN3, PANK2, REV3L, VCL, LMNB1, POLE2, CFD
